Source: Rummagene, which extracts columns of genes from supplementary tables. Genes are given as human symbols even where the study used another organism, and not in the table's order.

Genes (27): JARID2, CCDC71L, CPEB4, SAMSN1, RNF40, MYC, BRCA2, WAC, IRF4, MXI1, DCLK1, CDCA7L, TNFRSF13B, RFWD3, SP3, POT1, KLF2, DAPK1, NFIC, CDKN2A, CBX7, STN1, ELL2, CEP120, PREX1, SMARCD3, ULK4
Column: 41467_2024_Article_50932.nxml-Table_1-Unnamed_13

Genes (9): WAC, ELL2, CDCA7L, SMARCD3, TNFRSF13B, CPEB4, BRCA2, DAPK1, SAMSN1
Column: 41467_2024_Article_50932.nxml-Table_2-Target_gene

Genes (26): PRDM1, CCDC71L, MYC, CDCA7L, SAMSN1, MXI1, NFIC, BTN1A1, WAC, TNFRSF13B, CCHCR1, DAPK1, ELL2, IRF4, PREX1, RFWD3, SP3, CPEB4, ULK4, KLF2, CBX7, HMGN4, SMARCD3, ATG5, RNF40, STN1
Column: 41467_2024_50932_MOESM4_ESM.xlsx-SD10-Unnamed_9

Genes (19): ELL2, NFIC, ATG5, CPEB4, KLF2, MXI1, BRCA2, PREX1, CCDC71L, PRDM1, SAMSN1, RNF40, MYC, STN1, HMGN4, CBX7, IRF4, TNFRSF13B, POT1
Column: 41467_2024_50932_MOESM4_ESM.xlsx-SD11-Supplementary_Data_11

Genes (8): MXI1, DAPK1, ULK4, NFIC, RNF40, TNFRSF13B, WAC, ELL2
Column: 41467_2024_50932_MOESM4_ESM.xlsx-SD17-Unnamed_2

Genes (20): KLRB1, CD5L, TNFRSF8, SLAMF1, EDA2R, CD7, MEP1A, ZP3, SLAMF7, CD27, SEPTIN3, IL5RA, FCRL2, JCHAIN, MZB1, FCRL5, QPCT, NME3, ICAM3, TNFRSF17
Column: 41467_2024_50932_MOESM4_ESM.xlsx-SD17-Unnamed_7

Genes (8): SMARCD3, NFIC, ELL2, MXI1, WAC, RNF40, TNFRSF13B, CCHCR1
Column: 41467_2024_50932_MOESM4_ESM.xlsx-SD19-Unnamed_3

Paper: PMC11300596
